Paper: PMC8143246
Gene lists read by software from the paper's tables and supplementary files (Rummagene). Names were converted to human gene symbols, whatever the organism studied; row order is not kept.

Column: KEPI_16_1819661.nxml--Gene_Name; KEPI_A_1819661_SM3412.xlsx-Table_2-Unnamed_1
Caption: here to be TSS200 or TSS1500. This resulted in a list of 20 probes (**Table 2**)  Age-related methylation probes with higher overall methylation in tumor compared to normal restricted to promoter regionHIST3H2ANRIP3KCNC3ZNF518BSLC16A10RAB4ASEZ6ZNF75AC1orf59CORO6GRM2AQP5GPC5GHSRELOVL2KCNK12TUBG2PBX4CPNE4ANUBL1
Genes (20): AQP5, CORO6, CPNE4, ELOVL2, GHSR, GPC5, GRM2, H2AC25, HENMT1, KCNC3, KCNK12, NRIP3, PBX4, RAB4A, SEZ6, SLC16A10, TUBG2, ZFAND4, ZNF518B, ZNF75A
